Paper: PMC5137446
Source: Rummagene, which extracts columns of genes from supplementary tables. Genes are given as human symbols even where the study used another organism, and not in the table's order.

Column: supp_gkw866_Supplement.docx-2-Gene
Caption: SUPPLEMENTARY DATA
Genes (10): DPP10, SLIT3, ELMO1, TMEM132D, MYO16, CNTNAP2, RBFOX1, CSMD1, PRKN, ASIC2
